Paper: PMC9271834
Source: Rummagene, which extracts columns of genes from supplementary tables. Genes are given as human symbols even where the study used another organism, and not in the table's order.

Column: Table_1.docx-0-Antigen
Caption: further analysis. The monoclonal antibodies used in this study are described in detail in **Supplementary Table 1**  Click here for additional data file
Genes (23): CCR10, CCR4, CCR6, CCR7, CD14, CD163, CD19, CD27, CD34, CD4, CD68, CD8A, CX3CR1, CXCR3, CXCR5, FOXP3, FUT4, IL10, IL17A, IL3RA, NCAM1, PTPRC, TLR4

Column: fimmu-13-922000.nxml--Cell_type
Genes (6): CD14, CD27, CD34, CD4, CD8A, NCAM1
